Paper: PMC9578707 (part 11 of 11)
Gene lists read by software from the paper's tables and supplementary files (Rummagene). Names were converted to human gene symbols, whatever the organism studied; row order is not kept.

Column: elife-81398-fig2-data4.xlsx-S0081-A2-Symbol
Genes (1431): AASDH, ABCA13, ABCC11, ABCG2, ABHD1, ABHD16A, ABHD3, ACER3, ACKR2, ACKR3, ACKR4, ACKR5, ADGRA1, ADGRA2, ADGRA3, ADGRB1, ADGRB2, ADGRB3, ADGRD1, ADGRD2, ADGRE1, ADGRE2, ADGRE3, ADGRF1, ADGRF3, ADGRF4, ADGRF5, ADGRG1, ADGRG2, ADGRG3, ADGRG4, ADGRG5, ADGRG6, ADGRG7, ADGRL1, ADGRL2, ADGRL3, ADGRL4, ADGRV1, ADIPOR1, ADIPOR2, ADORA1, ADORA2A, ADORA2B, ADORA3, ADRA1A, ADRA1B, ADRA1D, ADRA2A, ADRA2B, ADRA2C, ADRB1, ADRB2, ADRB3, ADTRP, AGTR2, AGTRAP, AIG1, ALDH16A1, ALOX5AP, AMFR, ANO10, ANO3, ANO4, ANO5, ANO7, ANO8, APH1A, APH1B, APLNR, APOL1, APOL2, APOL6, APOLD1, ARSF, ARSH, ARSL, ASTN1, ASTN2, ATRAID, ATRN, ATRNL1, AUP1, AVPR1A, BDKRB1, BDKRB2, BEST3, BEST4, BFAR, BMPR2, BRI3, BRI3BP, BRS3, BSCL2, BTN2A2, C3AR1, C5AR1, C5AR2, CALCR, CALHM5, CASD1, CATSPERQ, CCDC51, CCKAR, CCKBR, CCR1, CCR10, CCR2, CCR3, CCR4, CCR5, CCR6, CCR7, CCR8, CCR9, CCRL2, CD151, CD19, CD200, CD34, CD36, CD37, CD47, CD53, CD63, CD81, CD82, CD9, CDAN1, CDH11, CELSR1, CELSR2, CELSR3, CKLF, CKLF-CMTM1, CLEC7A, CLPTM1, CLPTM1L, CLRN1, CLRN2, CLRN3, CMKLR1, CMKLR2, CMTM1, CMTM2, CMTM3, CMTM4, CMTM5, CMTM6, CMTM7, CMTM8, CNIH1, CNIH2, CNIH3, CNIH4, CNR1, CNR2, CRHR1, CRHR2, CTAGE1, CWH43, CX3CR1, CXCR1, CXCR2, CXCR3, CXCR4, CXCR5, CXCR6, CYSLTR1, CYSLTR2, DAPL1, DCST1, DCST2, DCSTAMP, DDR1, DENND4B, DENND4C, DENND5A, DENND5B, DERL2, DERL3, DIP2A, DIP2C, DISP1, DISP2, DISP3, DMAC1, DNAJC13, DNAJC14, DNAJC22, DNAJC25, DPY19L1, DPY19L2, DPY19L3, DPY19L4, DRD1, DRD2, DRD3, DRD4, DRD5, DSEL, DUOXA1, DUOXA2, EDNRA, EDNRB, EMP1, EMP2, EMP3, ENDOD1, ENTREP2, ENTREP3, EPHA1, EPHA3, EPHA4, EPHA5, EPHA8, EPHB2, EPHB6, EPSTI1, ERVFRD-1, ERVV-2, ESYT1, EVI5, EVI5L, F2R, F2RL1, F2RL2, F2RL3, FAABTP, FAIM2, FAM234B, FFAR1, FFAR2, FFAR3, FFAR4, FITM1, FITM2, FMR1NB, FPR1, FPR2, FPR3, FSHR, FZD1, FZD10, FZD2, FZD3, FZD4, FZD5, FZD6, FZD8, FZD9, GABBR1, GABBR2, GABRA1, GABRA2, GABRA3, GABRA4, GABRA5, GABRA6, GABRB1, GABRB2, GABRB3, GABRD, GABRE, GABRG1, GABRG2, GABRG3, GABRP, GABRQ, GABRR1, GABRR2, GABRR3, GALR1, GALR2, GALR3, GCGR, GDAP1, GDAP1L1, GHITM, GHRHR, GHSR, GIPR, GLP1R, GLP2R, GNRHR, GPBAR1, GPER1, GPHRA, GPHRB, GPM6A, GPM6B, GPR101, GPR107, GPR108, GPR119, GPR12, GPR132, GPR135, GPR137, GPR137B, GPR137C, GPR139, GPR141, GPR142, GPR143, GPR146, GPR148, GPR149, GPR15, GPR150, GPR151, GPR152, GPR153, GPR155, GPR156, GPR157, GPR158, GPR160, GPR161, GPR162, GPR17, GPR171, GPR173, GPR174, GPR176, GPR179, GPR18, GPR180, GPR183, GPR19, GPR20, GPR21, GPR22, GPR25, GPR26, GPR27, GPR3, GPR31, GPR32, GPR33, GPR34, GPR35, GPR37, GPR37L1, GPR39, GPR4, GPR45, GPR50, GPR52, GPR55, GPR6, GPR61, GPR62, GPR63, GPR65, GPR68, GPR75, GPR78, GPR82, GPR83, GPR84, GPR85, GPR87, GPR88, GPRC5A, GPRC5B, GPRC5C, GPRC5D, GPRC6A, GRM1, GRPR, GSG1L, HCAR1, HCAR2, HCAR3, HCRTR1, HCRTR2, HEATR5A, HEPACAM2, HEPH, HHAT, HHATL, HIGD1A, HIGD1B, HIGD1C, HIGD2A, HLA-F, HRH1, HRH2, HRH3, HRH4, HTR1A, HTR1B, HTR1D, HTR1E, HTR1F, HTR2A, HTR2B, HTR2C, HTR3A, HTR3B, HTR3C, HTR3E, HTR4, HTR5A, HTR6, HTR7, HTT, IFI27, IFITM1, IFITM10, IFITM2, IFITM3, IFITM5, IFNAR2, IGSF1, IL23R, IL9R, INSIG1, INSIG2, INTS1, INTS14, ITPR2, ITPR3, ITPRIPL1, JAGN1, JKAMP, KIAA1549, KIDINS220, KIR2DL4, KISS1R, KLB, KNCN, LBR, LDAF1, LEMD2, LEMD3, LEPR, LEPROT, LEPROTL1, LETMD1, LGR4, LGR5, LGR6, LHCGR, LHFPL1, LHFPL2, LHFPL3, LHFPL4, LHFPL6, LHFPL7, LILRB1, LIM2, LMBR1, LMBR1L, LPAR1, LPAR2, LPAR3, LPAR5, LPAR6, LRRC37B, LRRC55, LSR, LTB4R, LTB4R2, LYSET, MADD, MAL, MAL2, MALL, MARVELD1, MARVELD2, MAS1, MAS1L, MC1R, MC2R, MC3R, MC4R, MC5R, MCHR1, MCHR2, MCTP1, MCTP2, MED24, MFSD1, MFSD11, MFSD12, MFSD2B, MFSD6, MIA3, MIMS2, MIP, MLNR, MOG, MOSPD1, MOSPD3, MPDU1, MRGPRD, MRGPRE, MRGPRF, MRGPRG, MRGPRX1, MRGPRX2, MRGPRX3, MRGPRX4, MS4A1, MS4A12, MS4A13, MS4A14, MS4A15, MS4A18, MS4A2, MS4A3, MS4A4A, MS4A4E, MS4A5, MS4A6A, MS4A6E, MS4A7, MS4A8, MTNR1A, MTNR1B, MYADM, MYADML2, MYMK, NAA25, NALF1, NALF2, NAT14, NCAM2, NCKAP1, NCKAP1L, NCKIPSD, NDC1, NEMP1, NEMP2, NINJ1, NINJ2, NKG7, NKPD1, NMBR, NMUR1, NMUR2, NPBWR1, NPBWR2, NPC1L1, NPFFR1, NPFFR2, NPSR1, NPY1R, NPY2R, NPY4R, NPY5R, NRG3, NRSN1, NRSN2, NTSR1, NTSR2, OCIAD1, OCLN, OCSTAMP, OPN1MW, OPN1MW2, OPN1SW, OPN3, OPN5, OPRD1, OPRK1, OPRL1, OPRM1, OR10A2, OR10A3, OR10A4, OR10A5, OR10A6, OR10A7, OR10AD1, OR10AG1, OR10C1, OR10G2, OR10G3, OR10G4, OR10G7, OR10G8, OR10G9, OR10H1, OR10H2, OR10H3, OR10H4, OR10J1, OR10J5, OR10K1, OR10K2, OR10P1, OR10Q1, OR10R2, OR10S1, OR10T2, OR10V1, OR10W1, OR10X1, OR10Z1, OR11A1, OR11G2, OR11H4, OR11H6, OR11L1, OR12D2, OR12D3, OR13A1, OR13C2, OR13C3, OR13C4, OR13C5, OR13C8, OR13C9, OR13D1, OR13F1, OR13G1, OR13H1, OR13J1, OR14A16, OR14C36, OR14I1, OR14J1, OR1A1, OR1A2, OR1B1, OR1C1, OR1D2, OR1D5, OR1E1, OR1E2, OR1F1, OR1G1, OR1I1, OR1J1, OR1J2, OR1J4, OR1K1, OR1L1, OR1L3, OR1L4, OR1L6, OR1L8, OR1N1, OR1N2, OR1Q1, OR1S1, OR1S2, OR2A1, OR2A12, OR2A14, OR2A2, OR2A25, OR2A42, OR2AE1, OR2AG1, OR2AG2, OR2AP1, OR2AT4, OR2B11, OR2B3, OR2B6, OR2C3, OR2D2, OR2D3, OR2F1, OR2F2, OR2G2, OR2G3, OR2G6, OR2H1, OR2H2, OR2J2, OR2J3, OR2K2, OR2L13, OR2L2, OR2L3, OR2L5, OR2L8, OR2M2, OR2M3, OR2M4, OR2M5, OR2M7, OR2S2, OR2T1, OR2T10, OR2T11, OR2T12, OR2T2, OR2T27, OR2T29, OR2T3, OR2T33, OR2T34, OR2T35, OR2T4, OR2T5, OR2T6, OR2T8, OR2V1, OR2V2, OR2W1, OR2W3, OR2Y1, OR2Z1, OR3A1, OR3A2, OR3A3, OR4A15, OR4A16, OR4A47, OR4A5, OR4B1, OR4C11, OR4C12, OR4C13, OR4C15, OR4C16, OR4C3, OR4C46, OR4C6, OR4D1, OR4D10, OR4D11, OR4D2, OR4D5, OR4D6, OR4D9, OR4E2, OR4F15, OR4F17, OR4F5, OR4F6, OR4K1, OR4K13, OR4K14, OR4K15, OR4K17, OR4K2, OR4K5, OR4L1, OR4M1, OR4M2, OR4N2, OR4N4, OR4N5, OR4P4, OR4Q3, OR4S1, OR4S2, OR4X1, OR4X2, OR51A2, OR51A4, OR51A7, OR51B2, OR51B4, OR51B5, OR51B6, OR51D1, OR51E1, OR51E2, OR51F1, OR51F2, OR51G1, OR51G2, OR51I1, OR51I2, OR51L1, OR51M1, OR51Q1, OR51S1, OR51T1, OR51V1, OR52A1, OR52A5, OR52B2, OR52B4, OR52B6, OR52D1, OR52E2, OR52E4, OR52E6, OR52E8, OR52H1, OR52I1, OR52I2, OR52J3, OR52K1, OR52K2, OR52L1, OR52M1, OR52N1, OR52N2, OR52N4, OR52N5, OR52R1, OR52W1, OR56A1, OR56A3, OR56A4, OR56A5, OR56B1, OR56B4, OR5A1, OR5A2, OR5AC2, OR5AK2, OR5AN1, OR5AP2, OR5AR1, OR5AS1, OR5AU1, OR5B12, OR5B17, OR5B2, OR5B21, OR5B3, OR5C1, OR5D13, OR5D14, OR5D16, OR5D18, OR5F1, OR5H1, OR5H14, OR5H15, OR5H2, OR5H6, OR5I1, OR5J2, OR5K1, OR5K2, OR5K3, OR5K4, OR5L1, OR5L2, OR5M1, OR5M10, OR5M11, OR5M3, OR5M8, OR5M9, OR5P2, OR5P3, OR5T1, OR5T2, OR5T3, OR5V1, OR5W2, OR6A2, OR6B1, OR6B2, OR6B3, OR6C1, OR6C2, OR6C3, OR6C4, OR6C6, OR6C68, OR6C70, OR6C74, OR6C75, OR6C76, OR6F1, OR6K2, OR6K3, OR6K6, OR6M1, OR6N1, OR6N2, OR6P1, OR6Q1, OR6S1, OR6T1, OR6V1, OR6X1, OR6Y1, OR7A10, OR7A17, OR7A5, OR7C1, OR7C2, OR7D2, OR7D4, OR7E24, OR7G2, OR8A1, OR8B12, OR8B2, OR8B3, OR8B4, OR8B8, OR8D1, OR8D2, OR8D4, OR8G1, OR8G5, OR8H1, OR8H2, OR8H3, OR8I2, OR8J1, OR8J3, OR8K1, OR8K3, OR8K5, OR8S1, OR8U1, OR8U3, OR9A2, OR9A4, OR9G1, OR9G4, OR9I1, OR9K2, OR9Q1, OR9Q2, OTOP1, OTOP2, OTOP3, OXER1, OXGR1, OXTR, P2RY1, P2RY10, P2RY11, P2RY12, P2RY13, P2RY14, P2RY2, P2RY4, P2RY6, P2RY8, PACC1, PAQR3, PAQR4, PAQR5, PAQR6, PAQR7, PAQR8, PAQR9, PARVB, PCDH11Y, PCDH20, PCDHA10, PCDHA9, PCDHGA9, PCDHGC3, PCNX1, PCNX2, PCNX3, PCNX4, PDPN, PEDS1, PEDS1-UBE2V1, PERP, PGAP4, PGAP6, PHLDB2, PKD1, PKD2L2, PKDREJ, PLLP, PLPP1, PLPP2, PLPP4, PLPP5, PLPP6, PLPP7, PMP22, POLR1E, POPDC1, POPDC2, POPDC3, PPAN-P2RY11, PRAF2, PREB, PRLHR, PROKR1, PROKR2, PROM1, PROM2, PRPH2, PRRT1, PRRT2, PRRT3, PRRT4, PSEN1, PSEN2, PSENEN, PTAFR, PTCH1, PTCH2, PTCHD1, PTCHD3, PTCHD4, PTCRA, PTGDR, PTGDR2, PTGER1, PTGER2, PTGER3, PTGER4, PTGFR, PTGIR, PTH1R, PTH2R, PTPRO, QRFPR, RABAC1, REEP2, REEP3, REEP4, REEP5, REEP6, RETREG2, RETREG3, RGR, RNF103, RNF121, RNF130, RNF139, RNF145, RNF170, RNF175, RNF182, RNF185, RNF186, RNF19A, RNF19B, RNF213, RNF215, RNF217, RNF26, RNF5, RNFT1, RNFT2, ROM1, RRH, RXFP1, RXFP2, RXFP3, RXFP4, RYR3, S1PR2, S1PR3, S1PR4, S1PR5, SACM1L, SAMD8, SCTR, SEL1L3, SELENOP, SERINC1, SERINC2, SERINC3, SERINC4, SERINC5, SEZ6, SLC33A2, SLC35D4, SLC49A3, SLC49A4, SLC60A1, SLC60A2, SLC61A1, SLC66A2, SLC66A3, SLC67A2, SLC71A1, SLC71A2, SLC75A1, SLC9D1, SMG5, SMIM7, SMO, SPAG4, SPAG9, SPNS3, SSPN, SSTR1, SSTR2, SSTR3, SSTR4, SSTR5, ST7, ST7L, STARD3, STARD3NL, STIMATE, STIMATE-MUSTN1, STING1, STX17, SUCNR1, SV2A, SV2B, SV2C, SVOP, SVOPL, SYNDIG1, SYNDIG1L, SYNGR1, SYNGR2, SYNGR3, SYNGR4, SYNPR, SYPL1, SYPL2, SYS1, SYVN1, TAAR1, TAAR2, TAAR5, TAAR6, TAAR8, TAAR9, TACR1, TACR2, TACR3, TAOK2, TAPT1, TAS1R1, TAS1R2, TAS1R3, TAS2R1, TAS2R10, TAS2R13, TAS2R14, TAS2R16, TAS2R19, TAS2R20, TAS2R3, TAS2R30, TAS2R31, TAS2R38, TAS2R39, TAS2R4, TAS2R40, TAS2R41, TAS2R42, TAS2R43, TAS2R46, TAS2R5, TAS2R50, TAS2R60, TAS2R7, TAS2R8, TAS2R9, TBC1D19, TBC1D20, TBC1D32, TBC1D8, TBXA2R, TCIRG1, TEDDM1, TEX2, TEX261, TEX28, TIGIT, TLCD1, TLCD2, TLCD3A, TLCD4, TLCD4-RWDD3, TLCD5, TLR9, TM2D1, TM2D2, TM2D3, TM4SF1, TM4SF18, TM4SF19, TM4SF20, TM4SF4, TM4SF5, TM6SF1, TM6SF2, TM7SF3, TM9SF1, TM9SF3, TMBIM1, TMCC1, TMCC2, TMCC3, TMCO1, TMCO4, TMEFF2, TMEM100, TMEM101, TMEM106C, TMEM107, TMEM109, TMEM114, TMEM115, TMEM116, TMEM117, TMEM120A, TMEM120B, TMEM121, TMEM121B, TMEM125, TMEM126B, TMEM127, TMEM128, TMEM129, TMEM131, TMEM134, TMEM135, TMEM138, TMEM140, TMEM141, TMEM144, TMEM145, TMEM147, TMEM14A, TMEM14B, TMEM14C, TMEM150A, TMEM150B, TMEM150C, TMEM151A, TMEM151B, TMEM156, TMEM160, TMEM161A, TMEM161B, TMEM164, TMEM167B, TMEM168, TMEM169, TMEM17, TMEM170A, TMEM170B, TMEM171, TMEM174, TMEM175, TMEM176A, TMEM176B, TMEM177, TMEM178B, TMEM179, TMEM179B, TMEM18, TMEM181, TMEM182, TMEM184A, TMEM184B, TMEM184C, TMEM185A, TMEM185B, TMEM186, TMEM187, TMEM196, TMEM198, TMEM200A, TMEM200B, TMEM200C, TMEM201, TMEM202, TMEM203, TMEM204, TMEM205, TMEM209, TMEM212, TMEM214, TMEM215, TMEM216, TMEM217, TMEM218, TMEM219, TMEM220, TMEM221, TMEM222, TMEM223, TMEM225, TMEM229A, TMEM229B, TMEM230, TMEM232, TMEM233, TMEM235, TMEM236, TMEM237, TMEM238, TMEM239, TMEM242, TMEM244, TMEM245, TMEM247, TMEM248, TMEM253, TMEM254, TMEM255A, TMEM255B, TMEM256, TMEM258, TMEM259, TMEM26, TMEM260, TMEM270, TMEM278, TMEM31, TMEM33, TMEM35A, TMEM35B, TMEM37, TMEM38A, TMEM38B, TMEM39A, TMEM39B, TMEM40, TMEM41A, TMEM41B, TMEM42, TMEM43, TMEM44, TMEM45A, TMEM45B, TMEM47, TMEM50A, TMEM50B, TMEM54, TMEM60, TMEM62, TMEM63A, TMEM63C, TMEM65, TMEM67, TMEM68, TMEM69, TMEM70, TMEM71, TMEM72, TMEM74, TMEM74B, TMEM79, TMEM80, TMEM82, TMEM86A, TMEM87A, TMEM87B, TMEM88, TMEM91, TMEM94, TMEM97, TMPPE, TMTC1, TMTC2, TMTC3, TMTC4, TMUB1, TMUB2, TMX2, TNFRSF10A, TNFRSF10D, TP53I11, TPRA1, TRAM1, TRAM1L1, TRAM2, TRARG1, TSC1, TSHR, TSPAN1, TSPAN10, TSPAN11, TSPAN12, TSPAN13, TSPAN14, TSPAN15, TSPAN16, TSPAN17, TSPAN18, TSPAN19, TSPAN2, TSPAN3, TSPAN31, TSPAN32, TSPAN33, TSPAN4, TSPAN5, TSPAN6, TSPAN7, TSPAN8, TSPAN9, TTC39A, TTC39B, TTC39C, TTYH3, TVP23C-CDRT4, UMOD, UNC50, UNC93A, UNC93B1, UPK1A, UPK1B, UTS2R, VANGL1, VANGL2, VEZT, VIPR1, VIPR2, VMA12, VMP1, VN1R1, VN1R4, VTCN1, WLS, WNT2B, XCR1, XKR4, XKR5, XKR6, XKR7, XKR8, XKR9, XPR1, YIF1A, YIF1B, YIPF1, YIPF2, YIPF4, YIPF5, YIPF6, YIPF7, ZFTRAF1
